Paper: PMC9694271
Gene lists read by software from the paper's tables and supplementary files (Rummagene). Names were converted to human gene symbols, whatever the organism studied; row order is not kept.

Column: WJGO-14-2273.nxml--Unnamed_0
Caption: Postoperative immunohistochemistry findings revealed CD**3**  Panel of immunohistochemical stainsCD3CD4CD5CD7CD8CD30CD56CD117CD138Ki-67KappaLambdaPD-1CK-PANTIA-1Granzyme BEBER ISH
Genes (9): CD5, NCAM1, CD7, SDC1, TNFRSF8, CD4, TIA1, CD8A, KIT
